Paper: PMC3812236
Source: Rummagene, which extracts columns of genes from supplementary tables. Genes are given as human symbols even where the study used another organism, and not in the table's order.

Column: v1.xml-Table_II-Aptamer; v1.xml-Table_III-Aptamer
Genes (6): C2, C3, C4A, C5, NDUFA2, PLEKHM1
